Source: Rummagene, which extracts columns of genes from supplementary tables. Genes are given as human symbols even where the study used another organism, and not in the table's order.

Genes (7): GAPDH CLCN3 CLCN4 CUBN CLCN5 NPHS1 HPRT1
Column: ijms-24-01313.nxml--Name

Paper: PMC9864126
